Paper: PMC9913440
Source: Rummagene, which extracts columns of genes from supplementary tables. Genes are given as human symbols even where the study used another organism, and not in the table's order.

Column: cancers-15-00851.nxml--Gene_Name
Caption: gene expression, we found 20 genes that had decreases in expression after HO-1089 treatment (**Table 1**)  Treated Huh7HIST1H2AIID1KNG1ZNF93ORM2HIST1H2BMAPOBF8A1HIST1H3IAGMATUBE2CIFITM2PLK1NAR-EHABP2NCOA5APOA2CDCA8APOHCDC20
Genes (19): F8A1, IFITM2, ID1, H2AC13, KNG1, APOH, PLK1, ORM2, UBE2C, HABP2, CDCA8, ZNF93, NCOA5, AGMAT, CDC20, H3C11, APOB, APOA2, H2BC14
